Paper: PMC10550956 (part 1 of 3)
Source: Rummagene, which extracts columns of genes from supplementary tables. Genes are given as human symbols even where the study used another organism, and not in the table's order.

Column: 41467_2023_41912_MOESM4_ESM.xlsx-Supplementary_Data_2-Unnamed_1
Caption: splicing events in lung and 26 transcriptional splicing events in whole blood which influenced COVID-**1**  Supplementary Data 1-9
Genes (2362): A1BG, AAK1, ABCA1, ABCA7, ABCB8, ABCC3, ABCD4, ABCF2, ABHD11, ABHD12, ABHD3, ABI1, ABR, ABRACL, ABTB1, ACAD8, ACADM, ACAP1, ACAP2, ACBD4, ACBD6, ACCS, ACER3, ACO2, ACOT2, ACP1, ACP5, ACP6, ACRBP, ACSF3, ACSL3, ACSL6, ACTA2, ACTMAP, ACTN4, ACTR1A, ACTR1B, ACYP2, ADAM15, ADAM28, ADAM8, ADAP1, ADAR, ADCK1, ADCY4, ADCY7, ADGRE1, ADGRE2, ADGRE3, ADGRE5, ADGRG1, ADGRG3, ADH5, ADPGK, AFF3, AGAP4, AGBL5, AGPAT2, AGPAT3, AGTPBP1, AGTRAP, AHCTF1, AHSP, AKAP10, AKAP13, AKNA, AKR1A1, ALAD, ALDH16A1, ALDH3A2, ALDH9A1, ALG3, ALG8, ALOX15B, ALOX5, ALPK1, AMN1, AMPD2, AMZ2, ANAPC13, ANAPC2, ANK1, ANKFY1, ANKH, ANKLE2, ANKMY1, ANKRD10, ANKRD11, ANKRD13A, ANKRD44, ANKRD9, ANKZF1, ANO9, ANP32E, ANPEP, ANTKMT, ANTXR2, ANXA11, ANXA4, ANXA6, AOAH, AP1B1, AP1G2, AP2A1, AP2B1, AP2M1, AP2S1, AP3B2, AP3S1, AP3S2, AP4B1, AP5S1, AP5Z1, APBA2, APBB3, APIP, APLP2, APOBEC3A, APOBEC3B, APOBEC3G, APOBEC3H, APOL2, APRT, AQP9, ARAP1, ARF3, ARF4, ARFGAP3, ARFRP1, ARG1, ARHGAP1, ARHGAP15, ARHGAP24, ARHGAP25, ARHGAP26, ARHGAP27, ARHGAP30, ARHGAP45, ARHGAP8, ARHGAP9, ARHGDIB, ARHGEF1, ARIH2, ARK2N, ARL11, ARL14EP, ARL16, ARL2, ARL6IP1, ARMC7, ARNT, ARPC1B, ARPC2, ARPC3, ARPC4, ARPIN, ARRB2, ARRDC2, ARSA, ARSB, ARSG, ASAP1, ASCC1, ASCC2, ASGR2, ASL, ASNS, ASPH, ASPSCR1, ASRGL1, ATAD3B, ATAD3C, ATF5, ATF6, ATG101, ATG16L2, ATG4B, ATG7, ATG9A, ATP11A, ATP11B, ATP2A3, ATP2C2, ATP5F1C, ATP5ME, ATP5MF, ATP5MJ, ATP5MK, ATP5PD, ATP5PF, ATP6V0A1, ATP6V0B, ATP6V0E1, ATP6V0E2, ATPAF1, ATRIP, ATXN1, ATXN2L, ATXN3, AURKC, AVL9, AVPI1, AZU1, B3GAT1, B3GAT3, B3GNT8, B4GALT4, B4GALT7, B9D2, BABAM1, BACC1, BAIAP3, BANF1, BANP, BAZ1A, BAZ2B, BCKDHA, BCL2A1, BCL2L1, BCL2L13, BCL3, BFAR, BGLAP, BHLHE40, BIN1, BIN2, BIN3, BLM, BLOC1S1, BLVRA, BMAL1, BNIP2, BOD1L1, BORCS5, BORCS8, BPGM, BPI, BRD1, BRK1, BSCL2, BSG, BST1, BTG1, BTLA, BTN2A1, BTN3A1, BTN3A2, BTN3A3, C11orf21, C11orf24, C11orf98, C15orf40, C19orf33, C19orf38, C19orf47, C1GALT1, C1QBP, C1QC, C1QTNF6, C1RL, C1orf159, C1orf162, C1orf174, C20orf96, C3AR1, C4orf33, C6orf62, C8orf58, C9orf78, CA11, CABLES2, CALCOCO2, CALHM6, CALM1, CALML4, CAMK2G, CAMKK1, CAMKK2, CAMLG, CAMTA1, CANT1, CANX, CAPG, CAPN10, CAPN12, CAPN3, CAPS, CAPZB, CARD11, CARD16, CARD19, CARD8, CARHSP1, CARS1, CARS2, CASP1, CASP3, CASP8, CASS4, CAST, CASTOR1, CBR4, CBX1, CBX4, CBX7, CBY1, CC2D1B, CCDC107, CCDC124, CCDC127, CCDC137, CCDC157, CCDC159, CCDC163, CCDC17, CCDC25, CCDC30, CCDC32, CCDC57, CCDC88B, CCDC9, CCDC90B, CCL5, CCM2, CCND3, CCNJL, CCNL1, CCNY, CCPG1, CCR3, CCT3, CCT6A, CCZ1, CCZ1B, CD101, CD151, CD164, CD22, CD247, CD300A, CD300C, CD302, CD33, CD36, CD37, CD4, CD44, CD48, CD52, CD55, CD6, CD72, CD82, CD8A, CD8B, CDA, CDADC1, CDC16, CDC25B, CDC26, CDC34, CDC42EP2, CDC42SE1, CDH23, CDK10, CDK11A, CDK11B, CDK2AP1, CDK7, CDPF1, CDRT4, CEACAM1, CEACAM21, CEACAM4, CEBPZOS, CELF2, CENATAC, CENPK, CENPU, CEP131, CEP20, CEP57, CEP63, CEP85, CERK, CERS4, CERS5, CES1, CFAP119, CFAP410, CFD, CFDP1, CFL1, CFLAR, CHAF1B, CHCHD5, CHD1L, CHD4, CHD8, CHFR, CHI3L1, CHIT1, CHKB, CHMP1A, CHMP2B, CHMP4A, CHP1, CHPF2, CHPT1, CHST13, CHST15, CHSY1, CHTF18, CHURC1, CIAO2A, CIAO3, CIAPIN1, CIB1, CIITA, CIRSR, CKLF, CLC, CLEC12A, CLEC12B, CLEC1B, CLEC2B, CLEC2D, CLEC3B, CLEC4A, CLEC4C, CLEC4E, CLEC7A, CLIC3, CLK3, CLN6, CLSTN3, CMC1, CMC2, CNBP, CNDP2, CNIH3, CNIH4, CNN2, CNOT3, CNOT6L, CNOT8, CNPPD1, CNPY2, CNPY3, COA1, COA6, COA8, COASY, COG4, COG7, COG8, COL18A1, COL6A2, COL9A2, COL9A3, COLGALT1, COMMD4, COMT, COPE, COPS3, COQ2, COQ6, COQ8B, CORO1B, CORO7, COX14, COX15, COX16, COX20, COX6C, CPD, CPNE1, CPNE3, CPOX, CPQ, CPSF4, CPT1A, CPT1B, CPTP, CPVL, CR1, CRACR2A, CRACR2B, CRCP, CREB5, CRELD2, CRISPLD2, CRLF3, CRLS1, CROCC, CRTAP, CRYZL1, CSF3R, CSGALNACT1, CSGALNACT2, CSNK1D, CSNK2A1, CST7, CSTF1, CTBP2, CTBS, CTDP1, CTDSP1, CTNNB1, CTNNBL1, CTSB, CTSC, CTSD, CTSH, CTSZ, CUEDC2, CXCL16, CXCR2, CYB561D2, CYB5A, CYB5R3, CYBC1, CYBRD1, CYFIP2, CYP2D6, CYRIA, CYRIB, CYSTM1, CYTH4, D2HGDH, DAD1, DAGLB, DAP, DAP3, DBF4B, DBN1, DBNL, DCK, DCP2, DCXR, DDB2, DDT, DDX11, DDX24, DDX27, DDX51, DDX60L, DEAF1, DECR1, DEF8, DEFA3, DELE1, DEMA1, DENND10, DENND1A, DENND1C, DENND2D, DENND3, DENND5A, DERA, DERL1, DGAT2, DGKA, DGKD, DGKZ, DGLUCY, DGUOK, DHRS1, DHRS12, DHRS4, DHRS4L2, DHX34, DHX36, DHX40, DIABLO, DIDO1, DIMT1, DLG5, DMAC2, DNAAF11, DNAH1, DNAJB6, DNAJC11, DNAJC5, DNASE2, DNPEP, DNTTIP2, DOCK2, DOCK4, DOCK5, DOK2, DOK3, DPCD, DPH1, DPM2, DPP7, DPP9, DR1, DRAM1, DRAM2, DSE, DTNBP1, DTWD1, DTX2, DUSP18, DUSP22, DUSP3, DYNC1I2, DYNLL2, DYNLRB1, DYNLT1, DYRK4, DYSF, EBPL, ECE1, ECI2, EED, EEF1AKMT2, EEF1B2, EEF1D, EFCAB14, EHBP1L1, EIF2B3, EIF3C, EIF3E, EIF3F, EIF3G, EIF3I, EIF3K, EIF3L, EIF3M, EIF4ENIF1, EIF5, EIF6, ELAC2, ELAPOR1, ELF2, ELL, ELMO1, ELMO2, ELOF1, ELOVL5, ELP2, ELP3, EMC7, EMID1, EMILIN2, EML2, EML3, EML4, ENC1, ENDOV, ENGASE, ENO1, ENTPD1, ENTPD4, ENTR1, EPC2, EPHB1, EPHX1, EPS15L1, ERAP1, ERAP2, ERCC1, ERGIC1, ERGIC3, ERICH1, ERLEC1, ERMAP, ERN1, ERV3-1, ESYT2, ETFA, ETFRF1, ETS2, ETV6, EVL, EXOC3, EXOC7, EXOSC3, F5, FAAP20, FADS2, FADS3, FAF2, FAM107B, FAM110A, FAM120AOS, FAM120B, FAM174C, FAM177A1, FAM193B, FAM228B, FAM32A, FANCA, FASTKD4, FAXDC2, FBH1, FBP1, FBRSL1, FBXL18, FBXL3, FBXL5, FBXO25, FBXO42, FBXO44, FBXO7, FBXW5, FCAR, FCER2, FCGR2A, FCGRT, FCHSD1, FCRL1, FCRL5, FCRLA, FDFT1, FDPS, FDX1, FECH, FEN1, FES, FEZ2, FFAR2, FGD2, FGD3, FGL2, FHIP1B, FHL3, FHOD1, FIBP, FIP1L1, FKBP5, FKRP, FLCN, FLOT2, FLT3, FLYWCH1, FLYWCH2, FMNL1, FN3KRP, FNTB, FOLR3, FOSL2, FOXJ2, FOXK2, FOXN3, FPGS, FPR1, FPR2, FRA10AC1, FRY, FURIN, FUZ, FXR2, FXYD5, FXYD6, FYB1, FYRD1, GAA, GABARAPL1, GAK, GALNS, GALNT2, GALT, GAPT, GARIN1A, GAS2L1, GATC, GBGT1, GBP2, GBP3, GCC2, GCDH, GCH1, GDAP2, GDPD3, GFER, GFI1B, GFUS, GGA3, GGCT, GGCX, GGNBP2, GGT1, GGTA1, GHRL, GIGYF2, GIMAP5, GIMAP8, GIPC1, GIT2, GLIPR1, GLMP, GLRX, GLT1D1, GLTP, GM2A, GMIP, GMPR, GNAI2, GNG5, GNLY, GNPAT, GOLGA5, GOLT1B, GOSR2, GPATCH1, GPBP1, GPCPD1, GPN1, GPR108, GPR141, GPR35, GPX7, GRAMD1A, GRAP2, GRHPR, GRK6, GRSF1, GSAP, GSDMB, GSDMD, GSKIP, GSTM1, GSTM4, GSTO1, GTF2A2, GTF2F1, GTF2H5, GTF2IRD2, GTF3A, GTPBP1, GUK1, GUSB, GYPC, GZMB, GZMH, GZMK, H2AC6, HACD4, HADHB, HAGH, HAL, HAPLN3, HAUS2, HAUS4, HAVCR2, HBP1, HCLS1, HDAC3, HDAC4, HDAC7, HDDC2, HDGFL2, HDHD3, HDHD5, HDLBP, HECA, HEMK1, HEXA, HGS, HIKESHI, HINT1, HK3, HLA-DPA1, HM13, HMBS, HMG20B, HMGN1, HMGN4, HNRNPC, HNRNPF, HNRNPH1, HNRNPK, HP, HPCAL1, HPGD, HPR, HPS1, HPS5, HRH2, HSD17B11, HSH2D, HSP90B1, HSPBAP1, HSPBP1, HSPE1, HVCN1, HYAL3, IAH1, ICAM3, IDUA, IFI16, IFI27, IFITM1, IFITM2, IFITM3, IFNAR2, IFT122, IFT52, IGF1R, IGF2R, IGFLR1, IGHMBP2, IKBKE, IKZF1, IL12RB1, IL16, IL17RA, IL18RAP, IL1R2, IL21R, IL4R, IL6R, IL7R, ILKAP, ILRUN, IMPDH1, INO80B, INO80E, INPP1, INPP5B, INSIG2, INSL3, INTS1, INTS10, INTS12, INTS15, INTS4, IP6K2, IPO4, IPO7, IQCB1, IQCE, IQGAP2, IRAG1, IRAG2, IRAK3, IRF3, IRF5, IRF7, ISCU, ISG20, ISOC2, ITFG2, ITGA1, ITGA2B, ITGAX, ITGB1BP1, ITGB2, ITGB7, ITIH4, ITM2C, ITPA, ITPKB, ITPR3, ITPRIPL1, ITSN2, JAG2, JAK1, JAK3, JAML, JAZF1, JDP2, JUP, KANSL1, KAT2B, KAT5, KAT6A, KAT7, KATNIP, KBTBD4, KCNAB2, KCNE1, KCNJ15, KCTD13, KCTD6, KHNYN, KIAA0586, KIF13A, KIR2DL1, KIR2DL3, KIR2DL4, KIR2DS4, KIR3DL1, KLF1, KLF3, KLHDC10, KLHDC4, KLHL18, KLHL24, KLHL5, KLRC3, KLRC4, KLRK1, KMT2B, KPNA1, KRT1, KRT72, KRT73, KRTDAP, KYAT3, L3MBTL2, LAIR2, LAMTOR4, LAPTM4A, LAPTM5, LASP1, LAT2, LCMT1, LDAF1, LDLRAP1, LENG8, LGALS12, LGALS2, LGALS3, LGALS8, LGALS9, LGALS9B, LGALS9C, LIAS, LIG1, LILRA1, LILRA2, LILRA5, LILRB1, LILRB2, LILRB3, LILRB4, LIMD2, LIME1, LIMK2, LIN54, LIN7B, LINS1, LIPA, LITAF, LLGL2, LMAN2, LMBR1L, LMBRD1, LMF2, LMNB1, LOC400499, LPAR2, LPCAT2, LPP, LPXN, LRPAP1, LRRC23, LRRC27, LRRC28, LRRC37A2, LRRC37B, LRRC61, LRRFIP1, LRRFIP2, LRWD1, LSM1, LSM14A, LSM14B, LSM6, LSMEM1, LSP1, LTAP1, LTB4R, LTBP3, LTBP4, LTBR, LY6E, LY75, LY9, LY96, LYAR, LYL1, LYPLAL1, LYRM1, LYRM4, M6PR, MACROH2A1, MAD1L1, MADD, MAEA, MAFF, MAN1B1, MAN2B1, MAN2B2, MAN2C1, MANBA, MANF, MAP2K3, MAP3K10, MAP3K7CL, MAPK13, MAPK14, MAPK8IP3, MAPKAPK2, MARCHF2, MARCHF6, MAST2, MAST3, MAU2, MAVS, MAX, MBD6, MBOAT1, MBP, MCAT, MCEMP1, MCM5, MCOLN1, MCPH1, MCRIP1, MCTP1, MCTP2, MDGA1, MDH2, MEA1, MED15, MED17, MEGF6, MEI1, MERTK, METRNL, METTL22, METTL25B, METTL2B, MFF, MFN2, MFSD1, MFSD12, MFSD2B, MGAM, MGAT1, MGME1, MGRN1, MGST2, MGST3, MIA2, MIB2, MICAL1, MICALL2, MICOS10, MICU1, MIER2, MIMS2, MINDY1, MINK1, MITD1, MKNK1, MKRN1, MLH3, MLKL, MLST8, MLX, MLXIP, MLYCD, MMAB, MMD, MMP17, MMP24OS, MMP25, MOB1B, MOB3A, MOGS, MON1B, MORF4L1, MOSPD3, MPHOSPH6, MPHOSPH8, MPPE1, MPST, MPZ, MPZL1, MR1, MRM2, MRPL10, MRPL11, MRPL18, MRPL21, MRPL23, MRPL3, MRPL32, MRPL36, MRPL37, MRPL38, MRPL40, MRPL43, MRPL47, MRPL51, MRPL52, MRPL55, MRPS21, MRPS27, MRPS28, MRPS34, MRPS9, MRS2, MS4A4A, MS4A6A, MS4A7, MSI2, MSRA, MSRB1, MT1G, MTA2, MTCH1, MTERF4, MTFP1, MTG2, MTHFD1, MTHFD2, MTHFR, MTHFS, MTHFSD, MTIF2, MTMR10, MTMR14, MTMR3, MTREX, MTSS1, MTX1, MTX2, MUC20, MUS81, MUSTN1, MUTYH, MVD, MVP, MX1, MX2, MYBPC3, MYL4, MYL5, MYL6, MYO15B, MYO18A, MYO1G, MYO5A, MYO9B, MZT2A, MZT2B, NAA38, NAA60, NAA80, NAAA, NAB1, NACC2, NADK, NADSYN1, NAGA, NAGK, NAP1L1, NAP1L4, NAPRT, NARF, NARS1, NAXE, NBEAL2, NBPF1, NBPF26, NBPF8, NCAPG2, NCF1, NCF2, NCLN, NCOA3, NCOA4, NDE1, NDEL1, NDOR1, NDRG1, NDUFA10, NDUFA12, NDUFA5, NDUFA7, NDUFAF1, NDUFAF8, NDUFB1, NDUFS5, NDUFS8, NDUFV3, NEB, NECAB2, NECTIN2, NEIL1, NEK3, NENF, NFAM1, NFAT5, NFE2, NFE2L2, NFKB2, NFU1, NFYC, NGLY1, NHP2, NIBAN1, NIBAN2, NIN, NINJ2, NIT1, NIT2, NLK, NLRC4, NLRC5, NLRP1, NLRP12, NLRP3, NME2, NME4, NME6, NME8, NMRAL1, NMRK1, NMT1, NOB1, NOD2, NOL3, NOL6, NOL8, NOSIP, NOTCH2, NOTCH2NLA, NOXA1, NPC1, NPC2, NPL, NPLOC4, NPM3, NQO2, NR3C1, NRDC, NSA2, NSFL1C, NSMCE1, NSUN4, NSUN5, NSUN7, NT5C2, NT5C3A, NT5C3B, NT5DC2, NT5DC4, NT5M, NTPCR, NTSR1, NUB1, NUCB2, NUDCD2, NUDT14, NUDT2, NUDT5, NUMB, NUP42, NUP50, NUP54, NUP85, NUP88, NUP98, NUPR2, OAS1, OAS2, OCEL1, OCIAD1, OCIAD2, ODF2L, OGFOD3, OGFRL1, OMA1, OPA1, OPRL1, OPTN, ORAI2, OS9, OSBPL2, OSBPL7, OSCAR, OSER1, OSGEP, OSGIN1, OSTF1, OXLD1, P2RX1, P2RX4, P2RX5, P3H1, PABPC1L, PACS1, PACSIN2, PADI2, PADI4, PAK1, PAM, PAM16, PAPSS1, PAQR6, PARK7, PARL, PARP12, PARP14, PARP15, PARP4, PARP9, PARVG, PASK, PAXX, PCBP3, PCED1A, PCED1B, PCGF3, PCMTD1, PCSK7, PCTP, PCYT1A, PDCD2, PDCD6, PDE1B, PDF, PDLIM2, PDXDC1, PDXK, PDZK1IP1, PEF1, PELO, PER1, PES1, PEX11G, PEX2, PFKFB3, PFKL, PFKP, PGAP3, PGAP6, PGD, PGGHG, PGM2, PGS1, PHC2, PHF11, PHF21A, PHOSPHO1, PHTF1, PHYKPL, PI4KA, PI4KB, PICALM, PICK1, PIDD1, PIEZO1, PIGBOS1, PIGC, PIGG, PIGQ, PIGV, PIK3AP1, PIK3CD, PIK3IP1, PIK3R5, PILRB, PIP4K2B, PIP4P2, PISD, PITRM1, PIWIL4, PKIG, PKN1, PKN2, PKP4, PLA2G4B, PLA2G6, PLAC8, PLAUR, PLB1, PLBD1, PLCB2, PLCG2, PLCH2, PLD2, PLD3, PLEC, PLEKHM2, PLIN5, PLK1, PLOD1, PLSCR1, PLSCR3, PLTP, PLXDC1, PLXNB2, PLXNC1, PMF1, PMM2, PNKP, PNPLA1, PNPLA6, POC1B, POC5, POFUT2, POGLUT1, POLA2, POLD2, POLE4, POLL, POLM, POLR1C, POLR1D, POLR2G, POLRMT, POM121, POMT1, POMZP3, POP4, POPDC2, POR, PPA1, PPA2, PPARD, PPCS, PPDPF, PPFIA1, PPIE, PPIG, PPIH, PPIL3, PPP1R12C, PPP1R3B, PPP1R9B, PPP2CA, PPP2R2B, PPP2R5A, PPP2R5C, PPP4R1, PPP4R2, PPP6R2, PPT1, PRAM1, PRDM2, PRDM4, PREB, PREX1, PRKAB1, PRKAG1, PRKAR1B, PRKCB, PRKCD, PRKCE, PRKCI, PRKCSH, PRKD2, PRKRIP1, PRMT1, PRMT2, PRMT5, PRMT7, PROSER3, PRPF18, PRPF6, PRPSAP1, PRR14, PRR5, PRR5L, PRRT4, PSAP, PSD4, PSMA1, PSMA6, PSMD13, PSMD6, PSMD8, PSME2, PSME3IP1, PSMF1, PSMG1, PSMG4, PSPC1, PSPH, PSTPIP1, PTEN, PTGDS, PTGER2, PTGES3, PTK2B, PTP4A3, PTPA, PTPN12, PTPN18, PTPN2, PTPRC, PTPRE, PTPRJ, PUSL1, PXK, PXYLP1, PYGB, PYGL, PYGM, PYHIN1, PYROXD1, PYROXD2, QPCT, QRICH1, QSOX1, QTGAL, R3HCC1, R3HDM2, R3HDM4, RAB2A, RAB35, RAB3IL1, RAB4A, RAB5B, RAB5C, RAB5IF, RAB8A, RABGAP1L, RABGEF1, RABGGTA, RAC2, RAD51D, RAF1, RALB, RALY, RAMAC, RANBP2, RAP1A, RAP1B, RAPGEF1, RARA, RASA3, RASA4, RASAL3, RASGRP2, RASGRP4, RASSF1, RASSF2, RASSF4, RBAK, RBCK1, RBIS, RBL2, RBM19, RBM23, RBM25, RBM47, RBP7, RCC1, RCN3, RCSD1, RECQL4, RELA, RELL1, RELT, REM2, RER1, RESF1, RETSAT, REX1BD, REXO1, RFXANK, RGL4, RGS14, RGS3, RHBDD2, RHBDF2, RHOA, RHOC, RHOF, RHOG, RILPL1, RIN3, RINT1, RIPK3, RIPOR2, RMC1, RMDN1, RNASEH2C, RNASEK, RNASET2, RNF123, RNF126, RNF13, RNF130, RNF135, RNF144B, RNF149, RNF166, RNF167, RNF181, RNF185, RNF220, RNF24, RNF31, RNF8, RNH1, RPE, RPH3A, RPH3AL, RPL14, RPL17, RPL22, RPL31, RPLP0, RPLP2, RPP25L, RPS15A, RPS24, RPS6, RPS6KA1, RPS6KB2, RPS9, RRBP1, RRP12, RRP8, RSAD2, RSPH14, RSRC2, RSRP1, RSU1, RTEL1, RUBCNL, RUFY1, RUNDC3A, RUVBL2, RWDD3, RXRA, S100A6, S1PR1, SAMD3, SAMD4A, SAMD4B, SAMD9L, SAMSN1, SANBR, SAR1B, SAT2, SATB1, SAXO4, SBF2, SBNO2, SCAF11, SCAMP2, SCAMP3, SCIMP, SCLT1, SCML4, SCYL1, SDF4, SDHA, SDHAF2, SDHD, SDR39U1, SEC13, SEC14L1, SEC16A, SEC22C, SEC31B, SEC61A2, SEC61G, SECTM1, SELENBP1, SELENOO, SELL, SELP, SEMA4D, SENP6, SEPTIN2, SEPTIN9, SERGEF, SERINC1, SERPINA1, SERPINB1, SERPINB6, SERPINB8, SERTAD3, SETD3, SF3A2, SFI1, SFT2D1, SFTPB, SFXN4, SGF29, SGSH, SGSM2, SH2B1, SH2D1B, SH2D2A, SH2D3A, SH2D3C, SH3BP1, SH3BP2, SH3BP5, SH3BP5L, SH3GLB1, SH3TC1, SH3YL1, SHARPIN, SHC1, SHISAL2A, SHKBP1, SHLD1, SHMT1, SIDT1, SIDT2, SIGIRR, SIGLEC10, SIGLEC9, SIPA1L1, SIRAL2, SIRPA, SIRPB1, SIRPB2, SIRPD, SIRPG, SIRT3, SKA2, SKI, SKP1, SLA, SLA2, SLC11A1, SLC12A7, SLC12A9, SLC15A3, SLC15A4, SLC16A3, SLC19A1, SLC1A5, SLC22A1, SLC22A15, SLC22A23, SLC24A4, SLC25A26, SLC25A37, SLC25A38, SLC25A44, SLC26A6, SLC26A8, SLC27A1, SLC2A1, SLC2A9, SLC35E2B, SLC35E3, SLC36A1, SLC37A3, SLC38A10, SLC39A1, SLC39A11, SLC43A3, SLC49A3, SLC50A1, SLC51A, SLC66A2, SLC67A1, SLC68A1, SLC71A1, SLC75A1, SLC8A1, SLC8B1, SLC9D1, SLCO3A1, SLIRP, SLPI, SLX9, SMAP2, SMARCA2, SMARCC1, SMCHD1, SMCO4, SMG5, SMIM1, SMIM19, SMIM34, SMIM7, SMPD1, SMPD2, SMPDL3A, SMUG1, SNAP23, SNCA, SNN, SNRPB2, SNRPC, SNRPF, SNTB1, SNUPN, SNW1, SNX11, SNX16, SNX19, SNX27, SOD1, SP100, SP110, SP140, SP3, SPAG7, SPAG9, SPATA20, SPATA2L, SPINT2, SPNS1, SPOCK2, SPON2, SPRYD7, SPSB2, SPSB3, SPTA1, SPTAN1, SPTLC1, SPTLC2, SQOR, SQSTM1, SRA1, SRBD1, SREBF2, SRGN, SRP14, SRP54, SRP72, SRP9, SSBP4, SSH3, SSU72, ST3GAL1, ST3GAL3, ST3GAL4, ST3GAL5, ST7L, ST8SIA4, STAMBP, STAP1, STARD3, STARD3NL, STARD5, STARD7, STAT4, STAT5B, STAT6, STAU1, STIMATE, STING1, STK10, STK11IP, STK17B, STK25, STK32C, STK38L, STK4, STK40, STRADA, STRN4, STX10, STX11, STX16, STX2, STX4, STX6, STX8, STXBP2, STXBP3, STYXL1, SUCLG1, SUCLG2, SULF2, SULT1A1, SUMF2, SUMO2, SUOX, SUPT5H, SURF1, SURF6, SUSD3, SVBP, SVIL, SWAP70, SYCE1L, SYK, SYNE1, SYNE3, SYNGR2, SYNRG, SYPL1, SYTL1, SYTL3, TACC3, TADA2B, TAF11, TAF15, TAF1C, TAF1D, TAF8, TAGAP, TAGLN2, TAL1, TAMM41, TANGO2, TAPBPL, TARS1, TATDN2, TATDN3, TBC1D1, TBC1D10A, TBC1D10C, TBC1D17, TBC1D2, TBC1D22A, TBC1D23, TBC1D31, TBCB, TBCD, TBXAS1, TCF25, TCIRG1, TCL1A, TCP11L2, TCTN3, TDP2, TDRD9, TDRKH, TECPR2, TEKTIP1, TELO2, TENT2, TEPSIN, TES, TESMIN, TESPA1, TFDP1, TFG, TFIP11, TG, TGFBI, TGIF1, THAP4, THAP7, THEM4, THEMIS, THEMIS2, THNSL2, THOC5, THRA, THUMPD3, TIFA, TIMM10, TIPE2, TIPRL, TKT, TLE3, TLE5, TLR1, TLR2, TLR4, TLR6, TM2D2, TM7SF2, TM9SF3, TM9SF4, TMBIM1, TMBIM4, TMC4, TMC6, TMC8, TMCC2, TMCO6, TMED4, TMED5, TMEM106C, TMEM119, TMEM129, TMEM131L, TMEM140, TMEM141, TMEM14B, TMEM14C, TMEM150B, TMEM154, TMEM168, TMEM175, TMEM176A, TMEM176B, TMEM18, TMEM216, TMEM225B, TMEM230, TMEM255B, TMEM259, TMEM272, TMEM40, TMEM45B, TMEM50B, TMEM53, TMEM63A, TMEM63B, TMEM71, TMEM80, TMEM87B, TMEM91, TMIGD3, TMOD3, TMPRSS9, TMTC1, TNFAIP2, TNFAIP3, TNFRSF10B, TNFRSF10C, TNFRSF1A, TNFRSF1B, TNFSF10, TNFSF13, TNFSF13B, TNIK, TNK2, TNRC6B, TOLLIP, TOMM7, TOP1MT, TOP3A, TOR1AIP1, TOR2A, TOR3A, TP53I13, TPCN2, TPD52, TPD52L2, TPGS2, TPM2, TPM3, TPRA1, TPRG1, TPT1, TRABD, TRAF1, TRAF3IP3, TRAK2, TRAPPC12, TRAPPC4, TRAPPC5, TREM1, TRIM14, TRIM22, TRIM4, TRIM5, TRIM58, TRIM65, TRIM73, TRIP4, TRMT1, TROAP, TRPC4AP, TRPT1, TRPV2, TSC22D4, TSEN54, TSNARE1, TSPAN14, TSPAN2, TSPAN32, TSPO, TSPOAP1, TSSC4, TTC12, TTC13, TTC17, TTC21A, TTC3, TTC32, TTC38, TTC8, TTLL3, TUFM, TUT7, TVP23C, TXNDC11, TXNL4A, TXNRD2, TYMP, TYROBP, U2AF1L4, UBA7, UBAP1, UBE2F, UBE2I, UBE2L6, UBE2R2, UBE4A, UBE4B, UBL7, UBQLN1, UBTD1, UBXN11, UBXN4, UFD1, UGCG, UGP2, ULK3, UMAD1, UNC13D, UNC45A, UNC50, UNKL, UPF3A, UPK3A, UPP1, UQCC2, UQCR10, UQCRB, UQCRH, UQCRQ, UROS, USB1, USF1, USF2, USP10, USP14, USP15, USP36, USP38, USP4, USP8, UTP6, UTRN, UVSSA, VAMP4, VAMP5, VAMP8, VAPA, VASP, VAV1, VCF1, VCL, VCPKMT, VEGFB, VILL, VIPAS39, VMA22, VMO1, VNN2, VOPP1, VPS13D, VPS16, VPS26B, VPS28, VPS37A, VPS4A, VPS4B, VPS53, VPS9D1, VRK1, VRK3, VSTM1, WAC, WARS1, WASHC1, WASHC2A, WASHC2C, WASHC3, WASHC4, WBP2, WDFY2, WDFY4, WDR45B, WDR70, WDR81, WIPF1, WIPI1, WIPI2, WLS, WSB1, WTAP, XAB2, XCL1, XKR8, XPC, XPNPEP3, XPO6, XRCC1, XRCC4, XRRA1, XXYLT1, YBEY, YEATS2, YIF1A, YIPF1, YJU2, YJU2B, YPEL4, YWHAB, YWHAH, YY1AP1, ZBED11, ZBP1, ZBTB1, ZBTB35, ZBTB48, ZC3H18, ZC3H3, ZC3H4, ZC3H7B, ZC3HAV1, ZCCHC8, ZDHHC12, ZDHHC18, ZDHHC19, ZDHHC4, ZDHHC6, ZFAND2A, ZFAND3, ZFP91, ZFPL1, ZFYVE19, ZFYVE27, ZHX2, ZMIZ2, ZNF107, ZNF155, ZNF160, ZNF177, ZNF211, ZNF230, ZNF254, ZNF264, ZNF266, ZNF273, ZNF276, ZNF331, ZNF335, ZNF410, ZNF431, ZNF438, ZNF444, ZNF467, ZNF506, ZNF544, ZNF552, ZNF559, ZNF586, ZNF587, ZNF587B, ZNF589, ZNF598, ZNF641, ZNF655, ZNF687, ZNF692, ZNF700, ZNF707, ZNF710, ZNF718, ZNF746, ZNF761, ZNF768, ZNF805, ZNF836, ZNF839, ZNFX1, ZNG1A, ZNHIT1, ZP3, ZSWIM7, ZXDC
